Gene lists read by software from the paper's tables and supplementary files (Rummagene). Names were converted to human gene symbols, whatever the organism studied; row order is not kept.

Genes (28): ACTN4, AKR1A1, ARPC1B, CAPZB, CSNK1D, CSTPP1, DNAJC3, GIGYF2, HDAC5, IGFBP7, KLF13, MAEA, MAP2K1, MBNL3, NR2C2, PAPPA, PTEN, PTPN3, RAB25, RAB31, RBM47, SLC2A1, SRPK1, TNK2, TRAF3IP3, UPP2, VPS13B, YY1AP1
Column: 1476-4598-12-140.nxml--Host_gene_symbol
Caption: comparing the expression of tumor and paired nontumor samples from eleven patients (FDR ≤5%, **1**)  List of 40 lncRNAs differentially expressed in RCC from the present work: 29 intronic lncRNAs and 11 lincRNAs (FDR <5%; >1.5-fold change)IGFBP7RAB31CAPZBC11orf49AKR1A1SRPK1TRAF3IP3PAPPAARPC1BRBM47KLF13UPP2MAEACSNK1DPTENHDAC5NR2C2ACTN4MAP2K1RAB25MBNL3TNK2SLC2A1PTPN3VPS13BYY1AP1GIGYF2DNAJC3TCL6TSIX and XISTn.a.

Genes (214): ABCC3, ABL2, ABLIM2, ACSF2, AGPAT5, AIF1L, AK4, ALDH1A2, ANAPC16, ANKRD37, ANXA2, AQP1, ARHGEF2, ARPC1B, ARPC2, ARRDC4, ASNS, ATF3, ATP9A, AXIN2, B2M, BCL2A1, BCL2L1, BRPF1, BTG1, C1orf115, CAPNS1, CASP1, CASP7, CAV1, CAV2, CCNE1, CCNY, CDC25B, CDK13, CDK2AP1, CEBPA, CENPT, CKB, COL1A1, COL5A1, CRIP2, CSPG4, CTHRC1, CTSB, DAP3, DEFB1, DGKQ, DLGAP4, DMTF1, DNMT1, DOCK5, ECI2, ENC1, ENPP1, EPB41, ERBB2, ERBB4, ERH, ETS2, EVI2B, FAABTP, FABP2, FCER1G, FCGR2B, FKBP1A, FLNA, FLT1, FUBP1, FUS, FYCO1, GADD45B, GATA3, GJA4, GNAI2, GNAS, GNB1, GOT1, GPD1, GPX3, GSN, HBB, HEPH, HLA-DQB1, HOXA10, HTATIP2, HYAL1, IFITM3, IGF1R, IGFBP3, INHBA, IVD, KDELR2, KDM6A, KDSR, KIAA0930, KPNB1, LAPTM5, LDHA, LDLRAD3, LENG8, LEPROT, LIG3, LIMK1, LIX1L, LRP1, MAN2A2, MAP2K3, MARCKSL1, MATCAP1, MAX, MBD4, MCM3, MMP2, MPC1, MRPL58, MTAP, MTMR9, MTURN, MXRA7, MYH11, MYOM2, NBL1, NFKBIA, NIBAN1, NLRC5, NME1, NMI, P2RY1, PA2G4, PACSIN2, PATL1, PCDHGA11, PDGFB, PPARA, PRCC, PRKAG1, PRKCZ, PRMT2, PTP4A2, PTTG1IP, PXDN, RAB13, RAB31, RAD23A, RAPGEF1, RBBP6, RBM19, RBPMS, RGS16, RIPK2, RMC1, RNF14, RPL18A, RPL3, RPS18, RPS21, RTN1, S100A10, S100A11, S100A13, S100A2, S100A8, SAT2, SDC1, SECISBP2, SELL, SEPTIN7, SERPING1, SH3PXD2A, SIN3B, SKA2, SLC15A4, SLC39A14, SLC41A1, SLC67A1, SLC7A2, SMARCA4, SNX33, SSX2IP, STMN1, STON2, TAB1, TAGLN2, TBC1D30, TGFBI, TGS1, TIMP1, TK1, TLE1, TMC4, TMEM219, TMEM45B, TMSB4X, TNFRSF14, TPD52L2, TRIM25, TSC22D3, TTC23, TTC3, TUBB, TUSC3, TYROBP, UBE2B, UBE2L6, UGT1A1, UQCRH, USP13, UTP20, WLS, XRCC4, YEATS4, ZNF22, ZSCAN18
Column: 1476-4598-12-140-S3.xls-217protein-coding-vs-9-studies-Unnamed_1
Caption: tissue (FDR <5%, leave-one-out cross-validation, 1.5-fold change) (Additional file 2: Figure S1; Additional file **3**)  Additional file 3: Table S2List of 217 protein-coding genes differentially expressed in ccRCC in the microarray analysis  Click here for file

Genes (25): ACTN4, AGAP1, ARRB2, ASPH, CSNK1D, DNAJC3, DYNC2I1, ERG, FKBP8, FTH1, GIGYF2, H2AC6, HDAC5, NECTIN2, NSFL1C, PALLD, PTPN3, RAB11FIP1, RAB25, SPACA6, TLDC2, TSC22D1, VPS13B, ZNF644, ZRANB3
Column: 1476-4598-12-140-S5.xls-j_Supplementary-table-4_118-Unnamed_2
Caption: from sixteen ccRCC patients who had a cancer-specific death or were disease-free within a **5**  Additional file 5: Table S3List of 26 intronic lncRNAs significantly correlated to RCC patient’s survival outcome identified through a cancer-related death analysis of the microarray data  Click here for file

Paper: PMC3834536
